Paper: PMC9890299
Gene lists read by software from the paper's tables and supplementary files (Rummagene). Names were converted to human gene symbols, whatever the organism studied; row order is not kept.

Column: CN-20-2354.nxml--Values_are_Expressed_as_Fold_of_Controls_Mean_SEM_p_0_05
Caption: **2**  Measurements of mRNA levels of mGlu receptors subtypes in the striatum of BTBR mice. Changes in mGlu1, 2, 3, 5 (a+b), mGlu5b, and mGlu7 mRNA levels (gene symbols: Grm). Values are means ± S.E.M. of 6-8 animals per experimental group. *p<0.05 vs B6 (two-tailed Unpaired t-test student)GeneGRM1GRM2GRM3GRM5GRM5bGRM7
Genes (5): GRM3 GRM1 GRM7 GRM5 GRM2
